Gene lists read by software from the paper's tables and supplementary files (Rummagene). Names were converted to human gene symbols, whatever the organism studied; row order is not kept.

Genes (15): SPI1, IFI44L, CMPK2, CD83, MPO, U2AF1, PCNP, IFI44, SIGLEC1, PLSCR1, IFI6, PIM3, ZNF267, EPSTI1, LAP3
Column: 12865_2021_Article_439.nxml--up-regulated_mRNA
Caption: predicted by Trans and Cis regulation was constructed (Fig. 3a). Among them, GABPB1-AS1 regulates 18**7**  Co-expression analysis between 4 key lncRNAs and top15 significantly differentially expressed mRNAsGABPB1-AS1IFI44LIFI44IFI6PCNPEPSTI1CD83SPI1PLSCR1LAP3PSMA3-AS1ZNF267U2AF1LINC00847SH2D1BKIR2DL3ARMCX3CPA3SNHG1COL6A2APEX1IL2RBLDLRAP1

Genes (15): KLRB1, LDLRAP1, COL6A2, ARMCX3, SPON2, SH2D1B, IL2RB, KIR2DL3, APEX1, GNLY, KLRF1, PRF1, CPA3, FGFBP2, MYOM2
Column: 12865_2021_Article_439.nxml--down-regulated_mRNA

Genes (10): MYC, GZMB, CXCR6, IL10, NCAM1, PRF1, IL15, CCL4, CXCL8, IL6
Column: 12865_2021_Article_439.nxml--Gene

Genes (19): IFI6, CPA3, IFI44, LDLRAP1, U2AF1, IFI44L, ZNF267, CD83, LAP3, IL2RB, COL6A2, ARMCX3, SH2D1B, SPI1, PLSCR1, APEX1, PCNP, EPSTI1, KIR2DL3
Column: 12865_2021_Article_439.nxml--LncRNA_name

Paper: PMC8293522
